Paper: PMC4829576
Gene lists read by software from the paper's tables and supplementary files (Rummagene). Names were converted to human gene symbols, whatever the organism studied; row order is not kept.

Column: v1.xml-Table_1-Gene_Symbol
Genes (10): AGTR1 LRP1 LDLR TGFBR2 LPA ACE SORT1 IL6R IL1RN DAB2IP
